Paper: PMC5722007
Source: Rummagene, which extracts columns of genes from supplementary tables. Genes are given as human symbols even where the study used another organism, and not in the table's order.

Column: ndt-13-2935.nxml--SNP
Genes (5): DRD1 COMT DRD3 DRD5 DRD2
